Source: Rummagene, which extracts columns of genes from supplementary tables. Genes are given as human symbols even where the study used another organism, and not in the table's order.

Genes (14): ACAD11, ACTN4, AHSG, DCAF1, DNAJB2, HSDL1, LYPLAL1, MOB4, PRKCB, PVALB, SF3B4, SPHK1, TUBA8, USP39
Column: 13028_2022_Article_642.nxml--Gene_name
Caption: the proteome profiling to those previously obtained in transcriptome profiling of the same samples [**4**]  Complementary protein and transcriptome results for high versus low hyperactivity at collection (i) and after 96 h storage (ii)SLC12A7SPHK1WDR13NUCKS1CDC37L1FAM98COSBPL2MSMO1TUBG1SRSF1CREG1

Genes (8): AHSG, HSDL1, MOB4, PRTFDC1, PSIP1, SUGP2, TUBA8, USP39
Column: 13028_2022_Article_642.nxml--Protein_name

Genes (11): CDC37L1, CREG1, MSMO1, NUCKS1, OSBPL2, SLC12A7, SPHK1, SRSF1, TSLIG3C, TUBG1, WDR13
Column: 13028_2022_Article_642.nxml--Gene_symbol

Genes (15): ACTN4, AHSG, ANAPC2, CD302, GOLPH3L, MOB2, MOB4, NAA30, PICK1, PIGU, SMNDC1, SNRNP40, TUBA8, USP39, ZFYVE26
Column: 13028_2022_642_MOESM4_ESM.xlsx-Table_X1-Gene_name
Caption: for contrasts (i) (see Additional file 3: Table X1) and (ii) (see Additional file **4**)  Additional file 4. Differentially expressed proteins for contrast (ii) high versus low change in levels of hyperactivity after 96 h storage. Results as analyzed by Perseus (Table X1) and as analyzed by DEP (Table X2) presented with UniProt ID, protein name, q-value, log2 fold change and corresponding gene name

Genes (81): ACAT2, ACBD5, ACTN4, AHSG, ALDOC, ANKRD52, ARMC12, BCR, C13orf46, C6, CAMK4, CLGN, CLIC5, CNOT11, CNOT7, COG2, CP, CPB2, CPSF2, CREG1, CTSH, CTSZ, CYBRD1, CYLD, DENND10, DEPTOR, DHX9, ELOVL2, ERH, FAM114A1, FDPS, FSIP2, HEATR5B, HNRNPA2B1, HSDL1, IPO11, IQGAP2, MED14, MGAM, MOB4, MT-ATP6, MYO9B, NCAPG, NECAP1, NPC1, NPC2, NUP205, NUP98, PCM1, PIK3C3, PLK4, PPP1R14A, PRSS54, PRTFDC1, PSIP1, PTGFRN, PYGM, PZP, RABL6, RANBP17, RARS2, RBPMS, RENBP, ROPN1, RPS29, S100A4, SCAF4, SCAMP1, SEC61A2, SERPINA1, SNRPC, SOD3, SPACA9, SRSF7, SRSF9, STAG3, SUGP2, TRIM36, TUBA8, UBR7, USP39
Column: 13028_2022_642_MOESM4_ESM.xlsx-Table_X2-Corresponding_gene_name

Genes (26): ACAD11, ANK2, BRI3BP, CDC37L1, CYLD, DCAF1, DNAJB2, DNAJB6, FAM234A, HSDL1, LYPLAL1, MED28, METTL1, NUCKS1, PRKCB, PVALB, RABL2B, SF3B4, SLC12A7, SPHK1, TM7SF2, USP10, VAPB, WDR13, WDR47, ZFYVE26
Column: 13028_2022_642_MOESM3_ESM.xlsx-Table_X1-Corresponding_gene_name
Caption: Using the DEP analysis, **3**  Additional file 3. Differentially expressed proteins for contrast (i) high versus low hyperactivity at collection. Results presented as analyzed by Perseus (Table X1) and as analyzed by DEP (Table X2) presented with UniProt ID, protein name, q-value, log2 fold change and corresponding gene name

Genes (40): ACAD11, ACAP2, CAVIN2, CDK7, CKB, COIL, DCAF1, DHX9, DMD, DNAJB2, EIF4A3, FGA, GSTA1, HSDL1, LYPLAL1, MATR3, MSMO1, NAXE, NCAM1, NCOA5, OSBPL2, PCBP2, PDK3, PRKCB, PRP4K, PRTFDC1, PSIP1, PTGDS, PVALB, SEC61B, SF3B4, SH3BGRL2, SPHK1, SRSF1, SSR1, SUGP2, THRAP3, TSLIG3C, TUBG1, VMA12
Column: 13028_2022_642_MOESM3_ESM.xlsx-Table_X2-Corresponding_gene_name

Paper: PMC9446748
